Source: Rummagene, which extracts columns of genes from supplementary tables. Genes are given as human symbols even where the study used another organism, and not in the table's order.

Genes (1466): PRR5 DPY30 ESF1 PTMA PJVK CD96 KDM1A MAMLD1 NFATC2 DHCR7 METTL25 PDSS2 ZNF25 TNFRSF10A CASP6 CDRT4 DAP NFRKB NPEPL1 DNAJB1 ATXN7L3B UROD MRPL11 CDCA7L YARS1 ZNF485 TTLL1 FH FBXO43 SUPT16H PPIL3 ZFR MARCKSL1 BANP RFC2 VPS13B ATG7 TRAT1 CFDP1 ERAP2 TRADD RNF19A CPOX KMT5A CEP290 AGAP3 ERCC8 VDR CREB3 NCOA6 BZW2 ASH1L OBI1 KIF3C C6orf136 TMEM184B CXCL8 WNT7B ZNF792 LYPLAL1 IFT43 SLC50A1 MRPS15 SLC38A9 MRPS21 NLRP1 SLC35A4 TRAF1 GFM2 PACSIN2 RERE MPHOSPH8 TMEM214 ATP6V1G2 CDCA8 NARS1 NUDT9 NAGS ERMARD NIPSNAP1 CNOT11 USF2 ZNF282 SVBP RMND1 CWC22 H2BC9 RIC8B ZNF579 TRIM52 BMP1 SLC17A5 CEP170 EFNB1 RHOU LSM11 UBE2E3 MAPKAPK2 PRCC ZCCHC7 ITGAE PCNX4 NEURL1 LRP5 CMC4 TAF1 VAT1 PTK2B TRIP4 TNFRSF10D NCKIPSD ZNF598 RNF25 SLC15A4 PARP12 LZTR1 ORAI3 GLOD4 MTOR MAPKAPK3 DLEC1 PRRG2 SUSD1 ACTC1 SOCS3 GALM CD68 COL18A1 NSUN2 NEK1 ASTN2 ATP23 SOS2 SUN1 ST7 NMT1 ITGAM RRP1B KDM1B RBSN H1-0 PPIB NOS3 ZNF480 CCDC86 FAM3C PDK2 NBL1 TNFSF13B CYB5R3 KIF16B RRS1 GPAM AP1S1 FABP3 SLFN11 CD38 ZDHHC18 ZFYVE21 EXTL3 CRCP PIGA ZNF569 KCTD2 C17orf113 STX11 PPFIA1 RHBDD2 USP4 ZW10 FKRP ZNF367 PSPH AP4B1 NDUFAF1 ANKRD55 COMMD10 BANF1 KANSL2 PTPRN2 PABPC1L TTI2 PRR13 PTP4A3 SDCBP2 RPS19 TPRKB PECR SNRNP25 MYO1C RBM15 TUBA8 DNAJB5 FUCA2 UPP1 ADAMTSL5 CTSC SMARCA4 ZSWIM7 SMKR1 S100A6 MXD4 APEH CLP1 FERMT3 DNAAF5 PUS7 ASB6 ZKSCAN2 CRELD2 ZNF174 TSTD2 DAD1 POC1A CEP164 FOXM1 EVL RNPEPL1 SUCLA2 SNRPN SGSH C21orf58 ABHD3 GPANK1 PKN3 CHAMP1 ASAH1 POLR1C IL2RB EXOSC1 NFYA TMC8 REG4 ST6GAL1 MAPK7 NELFA ABHD10 COQ3 CDIPT C1orf115 TRIM14 VPS51 UTY KRABD5 ING2 MSH3 THEMIS SPOUT1 MRPL49 TREML2 MCM6 MAP2K3 CLDND1 POLA1 MARK2 PLEKHG4 APOBEC3C CTNNB1 NDRG1 PRDM2 THOC3 ADAMTS4 RPL29 FIRRM CCDC137 DYRK3 CRYGS ZNF500 CHD3 POMT1 CCDC25 ENO2 GNE BBS4 PUF60 PARVG CMAS SMCO4 MMD NUDT19 ZMIZ2 MAPKAP1 PEX6 TUFM GMEB2 CCNL2 TRAPPC6B ALKBH4 MOB3C HSPD1 POLD2 TRMO P2RY10 RASGEF1B PITHD1 FAM169A C2CD5 PHKG2 GOLM2 PPP4R3B LAPTM5 ZNF568 ZNF438 ALS2 SELL TCTA SNX10 PPP2R3B TMEM14A WBP1 HSD17B1 CAPN1 PSMD9 DHX33 MYPOP TUSC2 SPRED2 ZNF184 HK1 RAD54L CFAP184 TRIM68 NFX1 RPUSD3 CHRNB1 KDM5D RNF207 UBN1 PGD CFAP20 GAR1 E2F1 RNF38 TAF9 PSMD8 PPIA COL9A2 NAALADL1 NDUFAF8 ZER1 KATNIP ATP6V1E1 SBF1 RIMS3 TFB2M INTS8 FAM185A ADA2 ELMO1 PPTC7 RCE1 LPCAT1 NRBP2 ZNF831 CENATAC MRPS31 PAN3 TBC1D31 BCR MPPE1 STARD3 KYAT3 MIS18A UBE2J2 IDH1 ACTB DENND4B PRPF19 RNF103 SMURF1 CD84 HGH1 TRIM39 GBP4 TSTD3P LPAR6 PGBD1 FMC1 MED11 BRI3 RBIS HSPA5 TONSL NTNG2 RHOC HERC2 RFX2 SLC37A1 POU2F2 COA6 OTUD5 ZDHHC13 CDNF DHX37 SDAD1 DCBLD1 UPRT TEX22 IQCB1 LYPD3 ACSM3 REEP4 CTSH RUNX1 TNFRSF1A ARHGEF19 C4orf33 RBMX2 ACTA2 ATP1A1 ZNF800 NISCH AMDHD2 TP53BP2 ZFYVE19 SLC48A1 BRD10 NDC80 SRSF9 EZH1 CAVIN3 LEF1 EBNA1BP2 TMEM131L FRYL WDR11 PYGB EIF6 PHYH TRAPPC8 SASS6 CTSZ STAMBP NSF ANXA2R HECTD1 CHMP4B NPHP3 GSTO1 PEX12 NAIF1 AEN SLCO4A1 SNW1 MND1 NOB1 ERF H3-5 APOBEC3G BBS10 NMUR1 PDRG1 PAPSS1 NCAPD2 ZNF749 PRKCQ SRGAP2B TAGAP CSGALNACT1 EID3 ELMO3 PIP5K1A DNMT3B TCEAL3 KLHL11 FBXL16 CENPE RMP64 GORAB SELENOS EPRS1 HSCB SUFU SLC35F5 CBLB IFFO2 MDH1 NSMF CLEC18A RNPEP EMILIN2 PPDPF HPCAL1 RTL8A IFITM1 MSRB1 LNP1 OCLN DRG1 SNX25 ANXA5 RPL7 SREBF2 SPIN4 KDELR1 SCLT1 IGFBP4 CLSTN1 PRR12 NUF2 ROCK1 GPD1L WDFY1 NUBP1 KIAA0753 MALSU1 RLIG1 RFK ARAP3 SRGN ASRGL1 DNAJC8 LRRC59 HOXB2 ASCC3 ULK4 HNRNPAB TMEM225B GON4L ARPC3 ITGA10 SESN1 MLLT1 RNPS1 OPN3 APH1B ZSCAN16 SIPA1 PPA1 STEEP1 UBR1 DEAF1 ZNF267 GARS1 MOV10 IDUA EGLN2 IKZF5 PYGO2 MARF1 ZNF324 DYNC1LI1 LRRN3 RAB40C KPNA2 ECHDC2 PPA2 DIS3L TYW2 DDX28 CMSS1 ING4 RSAD2 EIF4G2 SLC35B2 CTRL ZNF329 CLIC1 MAML1 XPA ATP6AP1 NKAP FCHSD2 PPP6R1 CEP350 BIVM SPON2 ZNF41 MTHFS TMIE NDUFAF6 EGFL8 SLC26A11 TRAF3IP2 RPIA DDX59 DENND6A EIF3C CEP76 FLYWCH1 NAAA USP20 SERF1A AIDA ALKBH3 KIF15 SRRM1 GRAP2 HPS1 LIN52 SLC35B3 RIOX1 ATP11C GK5 TMED1 PDIA4 NUP205 TEC HELQ SLTM ECPAS TTYH2 SLAMF1 TM6SF1 ZNF91 MED18 NRL POP4 ZBTB5 CREBRF CCM2 UPF2 PLAGL2 MSRA WDR59 CHD2 ITGB1 TNFSF10 C2orf69 STK10 CHERP GTF2E2 ABHD15 UBAC2 SENP3 ARG2 POLE GADD45B SOS1 MGAT4B SHLD3 GANAB POP5 ARID3B KLF9 NMRK1 SNX4 CDK11B PPP4R1 ATF5 RHPN1 PRKRIP1 TMEM230 USP6 BATF3 SHMT2 MTFR1L ARL13B HDIP1 CANT1 MTIF2 CMTM8 CWC27 VDAC2 CDKN1A CLIP1 FURIN KIF18A DUSP10 REST ZBTB3 SLC35D2 SMS YKT6 ATP6V1B2 PLD3 CSKMT CRYBG3 FAM43A ACAD9 MRPS18B PAK1IP1 UBE2Q1 CPAP ASAP1 RNF6 WDR45 TFG DHX40 GRAMD4 PPAN TRAPPC6A ARPC1B RBM5 SHQ1 PLP2 ITGA2 KNL1 TTC17 AHCTF1 LBR TTC13 BRAT1 CCDC14 MAP3K1 CYB5R1 GABARAPL1 DBNDD2 ZNF700 PPRC1 UBOX5 SGSM3 SERINC5 AGAP2 RAB11FIP5 MRM3 IRF2BPL MTAP PIP5K1C PPT1 MPV17L2 RNASEH2A FIG4 LIPE FASN BCO2 SRF DDRGK1 MRPL13 HLA-DRB5 FBXO7 TIPARP MICU1 PLEKHF1 YTHDF1 PIGS RBM39 PNRC2 CUL1 PACC1 ATP5F1B SH2D1A DCAF6 PLAUR ATAD2B WDR25 KDM3B COQ10A ITPA PDCD7 WDR70 MYH10 PSMA5 KNDC1 ATG16L2 N4BP3 FAM221A WTAP ABCB5 USP40 PLXNA4 FUT4 TARS2 TOB2 POLR2C XRRA1 TP53INP1 TIGD5 BCL2L1 KIAA1191 MEIG1 CLEC16A NOL12 ALG5 OAS3 ATP6V0E1 PRDX1 FGFRL1 KPNA6 HMGN1 PPP2R3C L3MBTL2 EAF2 MSL2 GALNT12 ARHGAP17 ASPM GNPTAB RAD51C HAUS8 MRPL10 CENPV USP11 TIAM1 PI4KB GOLGB1 CLN3 CRAMP1 NDUFA8 TRIAP1 HIRA STX2 PRR5L TTC4 ASCC1 MDC1 P4HB TMEM35B ARMH3 SNF8 TAB1 TESK1 RPL19 TFIP11 IRF2 IER5L MAPRE3 BIN3 AKNA IER2 PGAM1 MCOLN3 RFX1 MORC2 RPS8 SRGAP2C DOCK10 JADE1 FBXO41 OTUD4 SRFBP1 SHPK SH3BP1 CHCHD2 GOSR1 PTPRE INTS13 CDYL ZNF44 HEG1 ARHGEF3 RMDN3 PDHA1 DUS4L SCAMP2 MOSPD1 CUTC IRF8 RUMY1 SNX8 GET4 PTRHD1 TBC1D25 KIF24 ILF2 ARF6 PREB ZNF419 GOLGA5 ABCB8 HTATSF1 ADTRP CDC16 CDC123 ACAP3 BRIX1 RDH13 LRFN1 BRIP1 ZNF518B SLC1A5 GLYCTK MBD3 H2AZ1 HSPBAP1 SMAGP HSP90AB1 PANK4 ARHGEF39 ZNF429 ATOX1 RAPGEF1 FKBP15 CSTF3 NOTCH1 TWF1 DCAF1 P2RX7 CHP1 HECTD4 RNF166 TRRAP TMEM69 MSS51 NR1H3 DUSP5 NUFIP1 HNRNPM CIAO2A POLR1E ZNF564 ERH EEIG1 RPL41 SLC35B1 PYCR2 SYTL2 WDR6 TTF1 NHERF1 MYBL1 ZNG1A ZNF708 TMEM141 TIMM10 FAM133B SPEN HDAC6 ZNF688 CDK9 MTG2 CCNT1 CCZ1 ARL3 BRD3 DTX3L DPP4 PPP1R14B BCL2L14 CD99L2 YEATS4 LGALS3 HSD17B11 PSMG2 RBKS GLRX2 CCDC102A GTF3A TMEM25 PHF2 ARMC9 SLC67A1 AHCYL2 TUBA1A ARPC1A AP3D1 LYPLA1 CXCL14 SNX11 LMAN2L SHISA5 FAM50B LRRC34 FHIP2B RMI1 TIGD1 GBP3 MECR CYSLTR1 CYP2R1 MPHOSPH10 APLF JUNB RTP4 HMMR TANGO6 KCNQ1 NELFCD MIS12 MAD2L2 SLC27A2 ZNF274 CHKA STOML2 GPHRA NUDT2 CNN2 F5 RAD9A CWF19L1 CHID1 AARS1 GBP1 SKA1 DPH7 DPH2 IFRD2 SACK1D RABGGTB UNC5CL TLCD2 NUP58 YTHDF2 MAN2B2 GDAP1 DENND6B DRC4 C9orf43 INPP5B P4HTM PLXDC1 RRP36 PSMA2 SYCP2 ZNF215 RPP40 LEMD2 AKR1B1 GCN1 BRAP TMEM187 UBE3D MAN1C1 SARS1 LIMK1 IFITM2 COG7 ACP6 SOCS1 SLC25A44 COG8 GAS6 SNAPIN WDR83 PPP1R13B ANXA2 TAF1A RASA2 BBS9 AHCY USP35 IMPA2 TIMM8B FAM110A NR1D1 SPATA33 FUNDC1 FAM76A HSH2D MRPS6 FOSL1 PHTF1 STAT6 PIM2 TMEM11 SAPCD2 TRIM16 CREB3L2 CKAP4 ZBTB6 CSPP1 PLEKHH1 CD99 NUCB1 CIT ARID1A RTN4 METTL1 KRT10 SERPINB8 TMEM109 POLR2F VAV2 ESYT1 SQLE TOMM40L IGHMBP2 CEP120 CDC14A CCNE2 RPL36AL ZNF101 CTU1 SAAL1 INTS14 INTS4 CMTR1 SSBP4 ZNF266 CHD4 POMC PDLIM1 PTPDC1 AKIP1 GOT2 SEPTIN6 FAM149B1 PTRH1 BEND5 RANGAP1 TRAPPC3 RRP1 TMEM134 USPL1 HEBP1 SAP130 RGS1 ZNF414 TASP1 SHROOM1 MSRB2 BPGM CHFR KREMEN1 HDAC4 CDK2 AHR DHX32 TUBGCP3 MRPS12 B4GALT7 THNSL1 COPZ1 GPATCH11 PSMA1 DDX24 CDC34 DNAJC17 PMPCA SLX4 PC TRIM22 SETD3 RUFY2 GPRASP1 BAP1 MPDU1 TIMMDC1 RHBDL3 PELI1 PNP ZNF346 GPR160 CDH23 PACSIN3 PER2 SRPRA SORD MTMR10 PPID MTA2 TAF8 SUGP1 PNPLA2 HINFP MYO19 DDX56 CROT C1R TACC3 EPC1 PTPN18 SAMD1 CSGALNACT2 MAP7D1 CISH TUBB2A DARS1 TMEM42 TAF5L SETD9 POLQ ZFYVE26 N4BP1 CRYZ BMF LRFN3 KDM4B GEMIN7 EIPR1 ARHGEF6 ACCS UBE2O HPS4 RING1 KLHL6 ACTR5 CLCN6 ERI3 C10orf88 MAML2 TAX1BP3 BLMH CHCHD3 BICDL1 ATF7IP2 MTRR VCPKMT TTLL5 RBX1 GPHN REC8 NOC2L HBP1 ZFAND4 IFI16 AP2B1 MTPN IGBP1 NDUFB3 TPGS2 CDPF1 CUL2 MTERF4 MRPL36 CCDC59 ACAD10 RBM19 CYRIB NCOA5 HSPA1L VSIR GLTP HSPBP1 ECH1 SEC31A SFT2D1 FASTKD3 LSMEM1 UBE2E1 COMMD5 IMP3 NELFE NOD1 SFR1 CDC26 FBLN5 DEPDC7 ARID4B CENPL LINS1 UBE2A APIP REV1 CBX8 LSM12 ARID5B WIPI1 NOAZFP TMPRSS3 CS SMARCB1 DUS2 RDX DPM1 IPO13 ZNF440 MDN1 COPG2 POLI MRPL44 CDK16 MGAT1 BRD1 FLOT1 ZNF138 SENP7 CLK2 DNAAF11 EXOC1 KANK4 RAE1 FAR2 ZDHHC6 DHX15 NCBP2AS2 HYLS1 ABCG1 GALNT6 ELF1 SORBS3 RBM34 ZBTB7B SRCAP ARRDC3 GOLGA1 ZSCAN29 MPZL2 GSPT2 NXT1 HOXB4 SMAD3 SLC39A10 PPP4C CDAN1 FBXO6 SCFD2 DUSP23 FBXO5 ZNF322 MINDY3 UBAP2 GLB1L VWA8 SIAH2 TCERG1 ZFAND6 TNIP2 SHKBP1 CORO6 CMTM3 TCTN3 EIF2AK3 CKAP5 NIPSNAP2 GTF3C1 DPYSL4 TOP1MT PLGRKT PLIN2 ZMYM6 RHOT2 EID2B NACC1 ZC3H15 SNRNP40 NENF DYNC2I1 GKAP1 MOB3A TBC1D9B RASGEF1A USP28 BRD4 RNF169 PRIMPOL HLA-DOA ZNF777 OMG YEATS2 UNG TBCC POGZ BCL11B DCTN2 CABP4 AVEN SEPHS2 TFB1M NUP54 ACSL4 CCZ1B ZXDB ZNF428 SFMBT2 ACBD7 GNL2 SNX19 USP34 MOCS2 H3C10 DNAJC30 ATG2A MSANTD2 CRLF3 MASTL NDUFA6 SLAMF6 MAN2A1 EIF3I NUAK2 EPB41L3 CFAP53 SMG6 KLHDC9 CNEP1R1 COQ2 IFT122 RPP25 FANCL TXN2 PSAT1 TXNL4B RPP38 INPP4B SF3B6 IRGQ SPC25 HIBADH PRDM1 CCDC163 ZNF362 SNX9 ZBTB11 RPS3A ARMC7 DMTF1 RECK CPSF4 OMA1 COX10 GPX7 SULT1B1 KISS1R FNTB MAGOH MMP14 FGF11 MEGF6 JAK1 RNF125 ACBD5 EMC6 ATF4 DHCR24 EEF1AKMT1 ARL9 SOX12 ATP6V1H DOCK11 TSNAX ZSCAN22 POLA2 AAMP THOC5 TMEM116 TMEM59L HEATR5B REXO1 DGCR6 BLTP3B CLEC2B UBE3B ERN1 RPUSD2 KDM4C NMNAT1 SH3GLB2 PRKCI SDHD CERS2 COPG1 OFD1 FKBP1A GFI1 CFAP410 ACP2 PTCD1 GTF3C2 INTS3 MUS81 APOL2 ATP8A1 STAT5B TRMT11 MRPL20 SLC43A1 SLC12A4 PELP1 TOGARAM1 GPATCH8 ATPAF2 ZNF510 MAP2K7 TADA3 SLU7 PLEKHM1 MAPK1 CIAO1 SNX12 UHRF2 HAVCR2 CCT7 SSRP1 PRMT2IP SLC16A3 RASA3 IFT80 PBXIP1 BRD2 INPP1 ZNF512B MICU2 ANXA1 BCAP31 SSBP1
Column: jvi.00396-23-s0004.xlsx-1H3_vs_DMSO_PPAU-Unnamed_3

Genes (43): SEPTIN6 GK5 CEP76 CSKMT FAM76A TSTD2 METTL1 SKA1 PSMA5 CBX8 GNL2 HLA-DOA BCO2 LNP1 ROCK1 ZNF831 ZNF792 POLR1C N4BP3 CMTM3 C21orf58 SMAD3 MPDU1 ZNF500 MOB3C FOSL1 DUS4L CMTM8 KDM3B TRIM39 NCBP2AS2 CD68 BRD4 RIC8B RBM39 TBC1D25 TMPRSS3 CAVIN3 PLAUR IRGQ TIGD5 C1orf115 MTG2
Column: jvi.00396-23-s0004.xlsx-Filtered_1H3_vs_DMSO_PPAU-Unnamed_2; jvi.00396-23-s0004.xlsx-Filtered_1H3_vs_DMSO_PPAU-Unnamed_3

Genes (52): LYZ TCN2 RNASE6 SLC17A9 SMPDL3B SERPINF2 MEST PPFIA4 EDN2 GJC2 TNS1 DNAH11 PFKFB4 EGR3 FNDC8 PLPPR3 LOC124904417 PTPRF COL1A1 CSF1R GALNT18 DNAJC12 DEGS2 ASGR1 DPEP3 BICDL2 CX3CR1 LGMN TMEM119 ACAN MNMIP1 TMEM158 CYP1A1 ADRA2B PPP1R10 CYP2W1 C11orf91 DDX39B RASL11A CUX2 SAXO5 GPR152 CPLX1 MZB1 KCNJ1 MFAP4 CXCL8 MEOX1 PIP5KL1 TLE6 COL27A1 KISS1R
Column: jvi.00396-23-s0002.xlsx-Harmine_DGE_52-Table_S4b_List_of_of_differentially_expressed_genes_Harmine_vs_DMSO

Genes (905): UBALD2 TAF7L OVGP1 PNMA3 SLC23A3 RAMP1 FAM81B H4C8 KRTCAP3 B4GALNT2 METRNL MTSS1 RALGPS1 BAAT ISYNA1 ATP8A2 DPYSL4 TNFRSF8 CUZD1 NTRK2 ARHGEF33 GARIN4 LOXL4 EMP1 SPMIP1 ZNF593OS SMIM24 FCN3 ZNF594 PMF1 NUDT17 IGFBP4 ACSM3 EGR1 TMEM119 ZC3H12A UBQLNL LOC124904106 TNFRSF13B H2BC26 REELD1 GPI ELF3 APOE ZNF311 TM4SF19 PTPRN RSPH4A RHPN1 H2AC6 SLC45A1 ELAVL3 HORMAD1 KCNH4 ZNF547 ZNF385C DYNAP PLS1 INHBE KDF1 BEST2 ASTL TTLL10 RNF223 GH1 LBX2 CDRT15 MEIOC PTGIS H2BC18 H2AC15 PTCH2 ITIH2 LCN1 LENEP MYO1D SHH SIGLEC16 ADAM11 HAPLN4 LRRN4CL CCL3 GPRIN1 PTGDS COL11A2 C19orf18 DOC2A GJC2 DNMT3L EFCAB12 N4BP3 TSC22D4-C7ORF61 IBA57 CPNE9 PPP1R36 SLURP2 EFNB3 NUTM2D LOC105369669 TMEM269 LOC124902942 FUT5 GCGR PEX12 LOC105377015 SDK2 LOC730098 GJC1 LOC124903233 DPEP2NB CSF1R CCR8 RDH12 GPR153 F2 CCN6 TRIM54 LRRC74B PHLPP1 ARMC12 LOC124902693 MMP21 TMEM121B OPN1SW H2AC8 CD300C LOXL3 KCNK4 RNF225 SERHL2 CTSF SCD HSFX3 OTOR XCR1 ADPRHL1 HPGDS CILP2 GJB2 NCDN SRMS BCAT1 CRYBB2 TEX14 HPN LGALS4 CCDC27 SETSIP HSPA2 PDCD1 ARID3C CYP2A6 HSD11B2 COX4I2 STPG4 ZNF853 P4HA1 CCDC116 GZMH TMPRSS2 FAM194C BMP8B LOC124902325 IL24 ACTA2 TBC1D8 FOXI1 OR5K2 UBTFL1 KLLN QRICH2 TSACC SHD IL13 DLL1 CCDC163 CABYR SFTPB LOC124906280 SIGLEC6 BHLHA15 EGR2 ZNF653 SEPTIN14 SKIDA1 TTLL9 CLIP2 OR10AD1 NFILZ RCOR2 HSFX4 RSPH9 NFE2 NR1I3 DUSP3 EFNA2 VHLL PTP4A3 LOC124902602 PLK2 PLK3 SLC26A3 NACAD HIGD2B KLRF1 COL23A1 PLTP H2BC8 CERS1 MEIOSIN LPO H4C15 DGCR6 ORM2 RUNDC3A MPIG6B VGLL4 TTLL8 HBEGF LIPJ ZGLP1 SLC7A5 HBM NAP1L2 PPP1R2B LOC124900576 CERCAM DDN RARRES2 SMIM1 OLR1 NCKIPSD DNM1 RGS1 PAGE2B ACSBG2 SEMA3G FOXD4 GLYATL1 CCNA1 FIMP1 SPRED2 BGLAP NPTX1 AGER SPMIP10 PIK3R6 PLA2G2C CCR3 TBX10 HES4 LCN2 IL17RB H2BC21 ADGRA2 GLI4 SLC39A5 BCAS1 SYN1 AKAP3 PLXNA4 MAFK RAB41 CDK18 NPAS1 DRC10 PMEL C1QTNF9 LIF GLI1 CATSPERD CIMAP3 ZACN LOC124907920 PKP2 CYP27B1 RAVER2 TULP2 CD14 SNX32 SPMAP1 NT5DC4 ZFP36 LDLR TUBB3 CHD5 TTC16 PTGIR SLC13A5 BACH1 TPI1 CCDC121 UCP3 PPP1R14D GPR62 NAALAD2 VIL1 WDR38 SERPINF2 SYNGR3 CERKL CNN1 MPL ARL4D LOC107984126 CA8 NUTM2E AANAT TRIM72 C16orf90 PHF1 PLCD4 LGALS1 TIGD4 LTK NHLH1 AVIL TMEM82 GREP1 CASP8AP2 PNLDC1 HCRT VDR TNS1 PWWP2B KLB CISH DLL3 CRB3 KLHL26 TRIB1 LOC124902704 NKG7 CHRM1 GADD45A H3C10 SPATA32 NR4A1 CIMAP1A CHRNA2 DEGS2 ZCCHC18 CCL27 CPB2 CCND1 FADS2 TTC39A PLAAT2 EPAS1 GAB3 TRPM5 RPL3L INCA1 AOC2 CXCL8 TUBA4B ADAMTS7 CD164L2 CDHR4 SRRM5 RASL11B SPACDR TREML2 C20orf173 SMAD9 WFDC12 ARL9 PLAC9 MGP CASQ1 DNAAF8 TRPV6 CDCP1 BNIPL LOC124904176 TEAD3 MMEL1 FXYD3 SEMA3B ANKRD29 MYOCOS TNS2 P2RX7 FNDC8 FAM177B H2BC12 RASD1 TMC3 HR GOLGA6A H2BC5 PDE4C FUT7 LRRC24 SPINK4 ADCY4 EGR3 TLR3 C5AR1 MPO ZNF285 B3GAT1 IQANK1 RIMS3 RAB26 FGF9 SLC25A18 CRABP2 SORT1 ASB9 MEIOB EVA1B RND1 M1AP MOGAT3 GVQW3 NCKAP5L MEX3B ZNF30 CAMK2B AIFM3 MFAP2 SNAI1 CLDN5 EEF1A2 CPHXL2 CCDC197 ANKRD53 CAMSAP3 TP53INP2 NKX1-1 EFNA3 RAB6B ACAN HPD GNRH2 DNAH12 MMP14 ORM1 KCNJ14 ZBTB16 CHADL LOC124901234 HNF1A TMEM190 GNMT REM2 GHRH PTPRF IL5 ARR3 ARHGEF4 EPN2 LOC124903723 NTSR1 WASF1 TMEM59L SERPINE2 CALHM1 DNAI4 ERICH4 ZNF425 DPF3 CTRC CNPY3-GNMT CEBPA SLC16A8 SLURP1 NMUR1 ITIH1 SIGLEC11 CAND2 RAB27B GNAT2 RND2 RPGRIP1 SPMIP3 SLC22A17 KLK14 PDIA2 CCR9 ZP1 H3C4 MTUS2 DNAAF1 MCMDC2 GPR152 TMEM95 NPIPB8 LRRC73 LITAFD HBA2 SYDE1 CHP2 GPR61 STAR ITGA2B GLYCTK SIX5 TCF7L1 TUBA3E SLC30A3 RAB25 CD300A TAS1R1 MIA LOC124900418 TMEM145 C11orf91 HAMP COL7A1 RPS6KL1 CFAP53 CARD10 WHRN CCL17 P2RX2 TUBB2B PPP1R10 CTIF PDE4A GPR32 LOC112267992 OMG HBQ1 H2AC7 LONRF3 MCEMP1 AK4 THSD8 KCTD19 ADRA2B SPEF1 NHERF4 CEACAM4 TLR10 INKA1 RNF151 H1-0 FBXO39 HOXA1 LOC107987457 TMEM151A SLC7A7 COL1A1 IL26 SPTBN2 STC2 SLC29A2 BCL2L10 RASL12 NR4A3 EGLN3 CFAP210 DNAH11 FKBP10 IL17B GDF9 EGR4 FAM131C IRX3 CCDC74B FADS1 ARHGAP18 LEKR1 SACK1F LTBP2 WNT16 NLRP9 CPLX3 HEXIM1 WNK4 LOC105379198 SAXO5 CLTRN PKD1L3 ID1 NXNL1 CA9 GGN ITGAX APOC1 SPRED3 EFNB2 PPP1R1A MAPK8IP2 DDX25 IZUMO4 CSF2 IL40 AZU1 CRIM1 RBFOX3 LOC124902530 SPACA4 GIPR CHRD CSRNP2 TKTL1 SNTA1 FST CATSPERZ LOC124904417 ZNF623 IL4 TMEM255A DCT TMEM200B MT1M CAPN5 TSPAN1 EPX SHROOM1 DIPK1B PYDC1 SPMIP6 CD33 TLE6 RXFP4 TNNC2 TSNAXIP1 MAPK15 SMPDL3B NTRK1 ZNF546 MFAP4 TCN2 LRRC32 LMAN1L IL17REL ANKDD1B CFAP276 SBSN TENT5A FOXD4L1 TNFRSF11A TNFRSF4 TRARG1 EXTL2 ADORA2A SLC16A3 CNBD2 RAB42 CHRNA10 GPR37L1 FNDC11 GNA15 H3-7 LOC124907996 MEIKIN P4HA2 DLG5 LOC124900276 GAL3ST1 MMP9 ARHGDIG PRRT1B ATP5MF-PTCD1 PFKFB4 FITM1 SUN3 TSPAN32 MYO1B SIRT4 MYO1E EFEMP2 CDCA4 ISY1-RAB43 KCNJ1 LOC124902605 NABP1 KCNMB3 CLDN19 CCL4 CLDN6 PGBD1 TINCR SPMIP8 DRC11L LDHC GPR84 BNIP3L CFAP100 LSMEM1 GSTO2 RASL11A PRTN3 SYNGR4 SPDYA ELL3 RAET1G KLHDC8B IL11 CCR1 ZBED8 C9orf43 ADGRG1 FXYD7 COL8A2 CMTM2 CCN4 OLFM2 CYP2F1 AGRP DENND2B MROH2A CSKMT CABP4 LRRC46 LOC124900752 LYPD2 PRSS8 CIROP LRRC43 ALKAL2 TMEM89 HSFX2 ITGA10 STKLD1 HOXB7 CPM ITGB4 LRRC8E GALNT18 TOGARAM2 UBTD1 TEX38 HOMER3 SLC39A2 H2BC7 SPI1 IER5L LHX3 EFHB BCL2L15 DENND3 EID3 SLC16A6 NRP2 SYCE3 KANK3 SLC16A11 TMEM139 FGFR4 METTL21C A3GALT2 LOC112268145 IFITM10 SCN1B RIMBP3 TNFSF11 SLC5A2 ABR PRMT2IP TMED7-TICAM2 LOC124902536 CCDC9B TUBB1 TAFA3 APOL4 H2BC13 LIMS2 MDK ERN2 CMTM4 UPK2 CHRND IL17C UNC93B1 CIB3 PPIAL4C SLC17A7 SPRY4 YJU2 SHISA2 PPP1R27 LRRC71 SMIM35 PCDHGC4 PYGM IRF1 B3GALT9 DPPA2 LCA5L TMEM150C CA14 AOC3 ARG1 IL27 OR4D1 VLDLR RHBDF1 MMP19 DNALI1 EMID1 ASIC4 ANKRD61 TRAF4 GNLY NUDT14 SOX18 THSD1 PKP3 SPNS2 FOXA3 GZMB FOS DPEP1 LSMEM2 HBZ LRCOL1 GPSM1 SLC10A1 ALDH3B1 CFAP65 DCAF4L1 PPFIA4 COL20A1 VWA5B2 C10orf105 SOCS1 NYAP1 LOC124903972 ALDOB PLEKHG3 ZSCAN10 MSH4 CAPN8 FAM20A ASL SOX15 LRRC3C CDC42EP5 CREM P3R3URF GZMA C11orf42 LRFN1 TEAD2 PACSIN3 RGS11 ACTN1 FNDC7 GARIN5B FSCN3 TRIM7 PLEK2 CHRNB2 NAP1L3 HSPG2 PLPPR3 CALML6 LY6G6C GPHA2 AKR1D1 TULP1 SACK1E PRR19 CTLA4 RPP21 NKX3-1 SLC25A47 ZBTB32 TAMALIN TIGD3 CAVIN3 S100P MAJIN INHBC DHCR7 EFHC2 GDPD5 CXCR2 SH2D2A CFAP184 CCDC13 SMCO1 DUSP15 JSRP1 FADS3 S100A14 ZC2HC1C C2 TGIF1 SCGB1C1 DQX1 RXRA GPT2 SPRN PIPOX MIOX RAB20 HIPK4 IRGC ROGDI CRYBA1 PDGFRB H2BC15 DDIT3 MSLN SLC10A5 PLA2G4C LOC124908047 DACT3 IGFL4
Column: jvi.00396-23-s0002.xlsx-1H3_DGE_909-Table_S4d_List_of_of_differentially_expressed_genes_1H3_vs_DMSO

Genes (29): PPFIA4 GJC2 GPR152 RASL11A TLE6 PPP1R10 SAXO5 KCNJ1 EGR3 PTPRF PFKFB4 LOC124904417 DEGS2 TMEM119 TNS1 FNDC8 SERPINF2 COL1A1 DNAH11 CSF1R PLPPR3 ACAN ADRA2B C11orf91 MFAP4 GALNT18 TCN2 SMPDL3B CXCL8
Column: jvi.00396-23-s0002.xlsx-Harmine_1H3_common_DGE-Table_S4e_List_of_of_common_differentially_expressed_genes_between_Harmine_and_1H3

Genes (141): LANCL1 ST3GAL1 EHMT2 SLC11A2 METTL23 IFNAR2 MGAT1 XPC SLC38A2 DCLRE1C CARD19 RAB11FIP1 RPS24 MAPKAPK2 RSRC2 DHX36 NUDT1 PQBP1 PIGW PLEKHB2 RNF185 PIK3IP1 CLK1 TNIP1 PREB TP53BP1 GPR132 MYD88 EXOSC3 POFUT2 CHCHD7 STX16 IRF1 DYRK2 DOK2 RBBP5 CARD8 PRKD2 U2AF1L4 GAPDH ABHD3 ODF2 LDLR KTN1 ZNF83 NLRP1 CFLAR HNRNPH3 IL18BP KMT5B DBNL APH1A TBC1D10C ATP5MF ARID4A TENT2 SRSF2 MTMR14 ZNF394 ATOSB RHOH EEF1D FASTKD4 IFFO1 FDPS FAM111A UXS1 SLC35H1 CYBC1 TMEM167B NUP54 NAP1L4 DNASE1L1 CCNL2 ZFAND5 EIF4E2 REEP4 DGKA RAP1A HMGA1 SREK1 PABPC4 MED30 TEPSIN NCKIPSD DEDD2 MIGA2 TOMM40 CCM2 PSMA4 DUSP6 ATP5MK IP6K1 IKZF1 BRD8 CCNT1 FLNA FYN DMAC2 CCNE1 SMG5 CLIC1 HMGCR TOMM40L ZNF121 ANAPC11 NR1H2 PTPN2 SMG7 MATCAP1 ARFRP1 ACSF3 BCLAF1 GRK6 RANGRF IMP4 PIGO DHX8 MIER2 UBE2C PARP6 CDK2AP2 RABGGTB BTN2A1 MRPL49 TMEM127 EXOSC2 CHID1 HYI YDJC NAA60 METTL26 DDHD2 PRP4K SRSF3 KAT5 DOK1 PORCN USF2 OXLD1 DYNC2I1
Column: jvi.00396-23-s0003.xlsx-Harmine_PSI_analysis-Unnamed_22

Genes (418): SPDL1 UBP1 SRSF6 RIT1 CIRBP ATP2A2 NAA35 METTL26 STARD3NL YBX3 MDM4 IGFLR1 ATP5MK RBBP5 IFNAR2 ANAPC13 TKT SIRT3 IKZF5 TMUB2 GIPC1 HMCES STK4 IP6K1 MED4 SLC35A2 UFM1 PCF11 QSOX1 TCF3 STRADA HERPUD1 BEX4 HACD4 KLF7 CNOT8 NRM ARMC5 DKC1 NMRK1 CENPN NDUFB9 SAT1 AZIN1 NOL8 SNAPIN ALAS1 PANK2 DGLUCY SLC33A1 RABGGTB IDI1 DAZAP2 EXOSC3 POMZP3 POFUT2 OGFOD2 SF1 GZF1 YDJC TNFAIP3 EMC8 BTN2A1 PIGBOS1 ELP5 PRP4K CEP57 PPP6R3 LMBR1L PRPF38B DDX39A OTUB1 ACYP1 PPP1R8 MAPKAPK5 CCAR1 TRIM52 BCL2L11 NFATC3 P3H1 OSBPL8 TENT2 TOMM5 ACTMAP INTS10 SSBP1 SOD2 ABHD3 SRPRA HMGCR PRMT7 MAZ ZCCHC9 COPE ZNF37A CFAP68 PSMC6 TMEM127 PPP2R3C DEDD2 RLIM KLF6 RHOT1 KIF23 MRPL33 TRIM14 JKAMP GRK6 TMEM170A ZNF394 PCNP GUCD1 ZNF689 INIP NUDT16L1 P4HA1 DCTN5 GORAB TMEM209 ACP1 MTMR14 DOCK9 SLC25A32 PRKD2 SIKE1 EOLA1 GADD45A HNRNPC CLK1 PPCS CEP250 ANKMY1 KDM6A SNRPA1 CCNDBP1 DNPEP DUSP6 CREM TMEM128 CDK11B MIEN1 SDHA PIGG ZNF621 C5orf24 DOK2 KDM5B ASNS ING4 DPM1 BICDL1 HMGA1 DPH7 ITGA6 ZBTB35 POMT1 AP3M2 ACAD11 ARIH2 ABCB8 YIPF1 UBA5 HYI ARRDC3 ANKRD12 EMC9 IQCB1 NBPF11 BRD8 TBC1D25 DDHD2 SGSM2 USP9X NFYC THUMPD1 BCLAF1 YJU2B IRF3 MAIP1 ARPP19 HNRNPK ZNF75A PHTF2 HCFC1R1 GLMP SLC35B3 RBM19 MYD88 ALDH9A1 DERL2 UPRT NUP160 FAM76B ZNF551 C12orf43 SRA1 NFATC2 ZDHHC3 TIAL1 CHCHD7 UBXN11 SRSF5 ARID4B NDRG1 RBM34 SRSF2 SLC11A2 DNMT3A MTFR2 TGDS EIF4E2 FAM3C SUPT20H KLHL12 JRKL PPRC1 RPS24 GYG1 PIGW PUF60 DDIT3 APOL3 ABI1 ARFRP1 SLC35H1 UBE2K ZPR1 CARD19 BNIP1 CNOT9 PSMA4 CCDC107 MBD1 CTNNB1 POGK FAM120AOS CCDC25 ZNF669 METTL5 DYRK1A AP1G2 PPP3CC TMPO AURKB FUS FAM156B MCM8 FYN ZXDC MED15 TMEM9B ZNF142 IRF1 FBXL12 DNAJC19 MED19 ATXN2L KIF21B DNASE1L1 ELMOD3 ELK1 MACROH2A1 CREBZF KDM6B SH2B1 TRIB2 NT5C3B PEX19 CCDC28B PHF1 HINFP ATOSB UBE2D3 LETMD1 CCNT2 SRSF3 RAB11FIP1 WASHC2A SEC23B TCF7 NLRP1 BICD2 OXLD1 EXOC7 PSIP1 SAMD9L RCBTB2 TTC14 GAPDH PPP5C NASP B4GALT4 RPRD1A DAZAP1 CCNL2 MBNL1 HNRNPA3 RWDD3 RFWD3 FGFR1 FOXM1 OXR1 OSBPL3 INTS6L HNRNPH3 WDR20 SDCBP ZFAND5 CHID1 SNRNP27 PHPT1 PI4KB GFM2 FBXW7 KIAA1191 CAMK2G LRR1 IKZF1 PFKFB3 BAHD1 ISCU TEX264 FAM53C APOBEC3G VKORC1 PIK3IP1 C6orf136 MED30 NOP16 ABHD5 GOLGA2 BCOR CCT5 PRKAB2 PXN NIPA2 PDCD6IP ACOT2 PBDC1 FIP1L1 SLA IL32 SCAF4 GABPB1 TRA2A NAXD APTX DDX27 DPH2 ATP5IF1 CASP3 TSFM LSM14A GLUL ASB3 ARL16 VCL DYRK2 DHX33 RABGEF1 GCLC LEF1 C11orf98 ALKBH2 BLOC1S6 MCL1 PITRM1 CNN2 ACBD5 IFFO1 POP4 TSPAN14 GNAS SLU7 UBE2C ZBED5 CLASP1 NUDCD2 KTN1 ZNF224 RPP38 CYBC1 ZNF655 OXCT1 RABGGTA GSR BIN3 ACBD4 HMGN3 BTBD10 CC2D1B RHOH BOLA2-SMG1P6 PJA1 STARD4 RSRP1 HINT1 BCS1L CCPG1 BRD2 BROX RCC1 NECAP1 NTAN1 CNOT7 NR1D2 CARD8 ZBTB48 ANAPC11 RIPK1 ARSA BLOC1S1 CD3D MORF4L2 APOBEC3D IRF2BP2 PIP4P1 ARRB2
Column: jvi.00396-23-s0003.xlsx-1H3_PSI_analysis-Unnamed_22

Genes (5): P4HA1 CREM DDIT3 PHF1 IRF1
Column: jvi.00396-23-s0003.xlsx-DGE_and_ASE_overlap_1H3-Table_S5d_List_of_genes_events_that_overlap_between_DGE_and_ASE_upon_1H3_treatment

Paper: PMC10617549 (part 2 of 2)
